Paper: PMC8057768
Gene lists read by software from the paper's tables and supplementary files (Rummagene). Names were converted to human gene symbols, whatever the organism studied; row order is not kept.

Column: mmc2.xlsx-GE_COVID-ICU_vs_COVID-nonICU-fo-Supplementary_table_2_Differentially_expressed_mRNAs_in_COVID-ICU_vs_COVID-nonICU
Caption: Supplementary table 2
Genes (290): SH2D1B, S100A12, MOV10, NCR3, DDX60, IDO1, BIN1, CD3D, JUP, OAS3, OAS2, PYHIN1, GBP5, PTPRCAP, PRF1, CD4, DEFA1B, PRR5L, TBX21, CCR1, SAMHD1, AHNAK, ZNF683, TC2N, CTSG, ZNF385A, ESYT1, CIITA, S1PR5, IL1R2, NAAA, ADGRG1, TBC1D4, MCEMP1, GZMK, CD81, GNLY, KLRC4, ORM2, CD40LG, CD6, PARP15, CA4, CD160, SAMSN1, TCF7, SAP30, CYSLTR1, OAS1, KLRC1, DOCK10, STAT2, CD177, ZNF608, ADA, RNASE3, HLA-DPB1, CCR5, IFI44L, LAT, HLA-DMA, SIT1, CD3E, LTF, CD52, LBH, FGL2, EPCAM, CTSW, MAOA, PEA15, GIMAP5, ZAP70, ALOX15B, IFI27, CD96, IL18RAP, LY9, LGALS2, IL2RB, ADAMTS2, SPATS2L, FASLG, LAP3, SLAMF6, CCL2, FGFBP2, GPR171, OLAH, ALPL, CYSTM1, H2BC17, MS4A3, SPOCK2, ARG1, BCL2, CARD11, LILRB1, PGLYRP1, STAT4, TMEM229B, DTX3, NSMF, MMP9, HLA-DQA2, CLEC10A, SLFN5, SYTL2, CAMK1, TRAT1, THEMIS, TIAM1, LY6E, IL32, CCL4, SKAP1, HLA-DQA1, IRAK3, CSGALNACT1, CCL4L2, MT2A, SH2D2A, IL18R1, TLR7, RSAD2, GZMB, TRABD2A, HERC5, CD247, HBD, TNNT1, CCR7, DEFA4, FCER1A, AMPH, HPGD, MYCL, MAL, IFI6, CHIT1, CD36, GADD45A, LCN2, CEACAM8, CX3CR1, IRS2, LCK, CA1, SERPING1, CCR3, CMKLR1, IFIT2, EEIG1, DEFA1, CXCL10, MYBL1, HLA-DRA, DHX58, NELL2, BPI, PID1, MATK, ISG15, ARMC12, LFNG, ECHDC3, BCL11B, ITK, CD244, OTOF, TESPA1, DAAM2, CPVL, PARP12, TCN1, ITGB7, ANXA3, CD3G, IL1R1, HLA-DRB1, SIRPG, SAMD3, GZMA, CCL5, CES1, TPPP3, CD101, ZBTB16, ARL4C, MACIR, IFI44, PFKFB2, VSIG4, CXCL8, BTN3A3, RUNX3, NLRC3, IFIH1, SLAMF7, KLRG1, GRB10, FCMR, GIMAP6, GIMAP7, URI1, CD74, SH2D1A, PTPN4, XAF1, LPAR6, ORM1, IL7R, VNN1, CSF1R, ITGA4, ETS1, RFTN1, PRSS23, HERC6, MX1, BICDL1, RASGRP1, MPEG1, SIGLEC1, XCL2, TGFBI, SLC11A1, OLFM4, DEFA3, RTP4, DUSP6, KLRK1, ADA2, KLRB1, FYN, DYRK2, CD300LB, CD8A, HLA-DPA1, ICAM2, IFIT3, KLRF1, TNFRSF10B, CDC25B, TMCC2, CD24, NUP210, EVL, FCRL6, TPST1, CD5, IL11RA, CD8B, TGFBR3, GBP4, UPP1, KLRC2, PLA2G7, GPR174, APOL3, HLA-DQB2, TIGIT, S100P, TRIB2, ST6GALNAC3, ATP8B2, IKZF3, SPN, KLRD1, ELANE, LEF1, FLT3LG, FKBP5, CD163, HLA-DRB5, CLC, ASPH, EOMES, CYB561, CD300E, CEACAM6, PLCG1, GZMH, USP18, GZMM, HLA-DMB, PLAAT4, MMP8, CD2, IFIT1

Column: mmc4.xlsx-GE_COVID-nonICU_vs_Non-COVID-no-Supplementary_table_4_Differentially_expressed_mRNAs_in_COVID-nonICU_vs_Non-COVID-nonICU
Caption: Supplementary table 4
Genes (1270): MTDH, NAPRT, BLTP1, FAR1, MYLK, GOLM2, NCOA7, ELOB, NUP153, VPS39, PXK, MORC3, DNMT1, CA2, XPO1, PPP1R3D, CLASP2, GLCCI1, SOS2, EP300, MYZAP, RRM2B, PPP1R3B, NUDT3, NSD3, RPS28, TK1, LPIN2, SRP72, FCGR3A, SP3, DHX36, NR2C2, ANKFY1, ATF7IP, PIP4P2, LATS2, HSPB1, B4GALT5, SPTBN1, SNX16, ITSN2, SLC71A2, EPB41, LRRC8D, KIDINS220, CEACAM1, USP18, MAPK6, XRN1, CAPN15, KDM3A, MAPK11, TXNDC11, SFXN5, TENT5C, SGK3, COPB2, AGO4, ST6GAL1, NDRG1, LEPROT, H2AC18, KANSL2, UBR2, ADGRG1, GALNT3, TRANK1, ZDHHC17, TOPBP1, KIAA1191, SLC71A1, PI4K2B, POLR2B, LPCAT1, PARP14, GBP2, PARP9, SSX2IP, BTN3A1, SAP25, METTL3, RAB5B, SLFN13, OLFM4, PPM1K, FLI1, SLC37A3, IRF2, FCF1, PJA2, AGTPBP1, NUCB2, ZDHHC5, CYB5R4, STAMBP, VNN2, AP3M1, PIK3CA, MCTP2, ARHGEF12, PICALM, CRISPLD2, SMC3, FKBP5, NT5C3A, BRD2, SIPA1L2, HERC4, USP16, ZNF143, TRAPPC6A, IFIT3, KDM3B, RAB5A, TMF1, CTSG, NUP54, CCDC59, ATXN1L, ZSCAN32, SLC9A1, MINK1, TBPL1, MCU, GBP1, FBXO34, NUSAP1, PIK3CB, ZAP70, MS4A4A, CNEP1R1, NBN, BCL2L11, DYRK1A, AP1G1, STAG2, FAM149B1, ADD3, RNF145, CASP3, TLR4, CCDC82, BACH1, PREX1, ATP8B4, WASHC4, SRGAP2B, MACROH2A1, TAB2, ENTPD4, ZDHHC20, CHMP5, FNDC3B, RASSF5, FAXDC2, NDUFB7, IQGAP2, ATP11B, NOD2, MCM3AP, TOR1AIP1, FPR2, PTX3, PI3, BLZF1, PDPK1, APPL2, PTPRC, CELF2, TPPP3, IPO5, MS4A3, F5, H2BC5, LYST, DCAF12, MTMR10, DDX21, WDFY3, MOSPD2, NLRC5, STXBP3, GLI1, FCGR3B, NSUN2, MAML1, FNIP1, CYLD, CAPN2, SSR3, SLC9A8, TMEM33, TLR5, ATP6V1A, IFI16, KRIT1, DHFR, CNOT1, STMN1, SLC38A2, RAPGEF2, UBE4A, MAPRE2, YME1L1, RB1CC1, MME, KIF2A, MDM2, FCHO2, PPP1R21, PRSS33, TBC1D2B, ZDHHC2, RNASE3, TUBB1, PATL2, ACBD5, MX2, TACC1, OASL, EPS15, SCRN3, MICU1, JAK3, SIVA1, VNN1, DEK, ELL2, FBXW2, BTAF1, MTM1, RALGAPA2, APRT, HESX1, HERC5, PHC3, ALPK1, NSF, CEP170, CYP1B1, SLC25A39, PIK3R5, OAS1, MAP3K2, MAP1S, SETD2, ACTR2, CYCS, ZNF770, SMAD2, TMEM170A, POU2AF1, ADA2, UBE3C, DDX60L, VIRMA, FAM76B, ZRANB1, YEATS2, GSAP, SLC36A1, SLC2A5, VCAN, SULT1B1, RNF213, PLBD1, LRBA, PTPRCAP, ZNF230, PCF11, YARS1, SLAIN2, VCPIP1, RB1, PARP8, SNX6, CPEB2, MED23, APC, RPS6KA3, TOR1B, CDS2, EIF3G, CD24, CREBRF, FBXW11, RGS18, RAB1A, PRKAR2B, TRAPPC8, PTTG1, RO60, SNAP23, NLRP3, H2BC17, SCYL2, NBPF10, P2RY12, PDZK1IP1, BNIP2, MCMBP, CDK1, GIGYF2, SLC15A4, HNRNPR, EFR3A, IFIH1, ARL6IP1, ZNF267, CS, ZWINT, C4orf33, CRIP1, WDR11, CENPK, H4C4, HPS5, RBL2, SPATS2L, SLFN12, ZBTB34, CASP10, PPFIA1, ZFP91, ATP6V1C1, TRIP12, CDKN1C, SMIM3, RIMOC1, GNG2, HERC3, B3GNT2, AGK, PIK3AP1, CLTC, MAP3K5, LHFPL2, VHL, H2BC7, CMPK2, SMC4, ADPGK, TLR8, TBL1XR1, OSBPL11, ZNF281, H2AC8, DIP2B, HERC6, YOD1, MED13L, VPS13C, IL1R1, ZNF148, KLHL8, NFYA, CPSF2, LAP3, ZC3H7A, EIF4E, RAB8B, ORAI1, ACSS2, TNNI2, MYBL2, ABCG1, CCDC186, ME2, ZFYVE16, SELL, CD226, KAT2B, E2F1, SPATA13, CCNB2, DCPH1, FANCI, MED16, PLRG1, DCTN5, SPG11, PLEKHM1, TOP2A, GANAB, KIFC1, BIRC5, SPPL2A, CALCOCO2, RPLP2, GALNT4, RIOK3, FBXO5, SMC1A, INTS6, CDC27, OAS3, REEP3, RAB11FIP1, COPB1, JUN, RBM25, RBMS1, PELI1, STAU2, APIP, MXD1, TARM1, FCRL6, BBX, PRKAA1, OAS2, GASK1B, MIS18BP1, RAB33B, STARD7, MEX3C, DHX15, ZNF608, TXNIP, CLCN3, TFEC, RRM2, RPP21, RASSF2, RPL8, CLINT1, CREBBP, SLC12A6, SRPK2, ZNF217, DEFA4, TAB3, ARK2N, ROCK2, GBP4, CLEC5A, PIGB, ETFA, IFIT5, ABI1, FRYL, SCP2, SLC46A3, WDR44, MEGF9, RNF38, ZNF692, MAPK13, CDC20, MIA2, TOPORS, CLIP1, GBP5, LYN, TM9SF4, CHUK, HFE, H2BC12, DDX60, USP28, MIA3, MBNL1, ANXA4, DGCR6L, CAB39, RMC1, PPP2R2A, INAFM1, ZCCHC8, ADIPOR2, UHMK1, WAC, CERKL, CRLF3, ATM, CD38, KLHL24, PTOV1, HIPK1, C2CD5, ITFG1, H4C8, NCOA1, ABR, PALM2AKAP2, CFP, EIF3A, EML4, PRKAR1A, ATOSA, SLC36A4, ZNF292, SAMD9L, C1GALT1, C6orf120, NDUFS1, SPAG9, PHF3, VCL, METTL14, MTHFD1, TRAPPC11, EPC2, DICER1, CEP20, SLC25A24, TPP2, CRKL, CRYBG1, SATB1, ARHGAP19, KLF13, SEC61A1, IST1, AFF1, ARL5A, GPRC5D, RPL13, SIRT1, BAZ2B, DNAJC13, PRPSAP2, UBR3, NBPF14, ZNF384, SNRK, ACTR3, FUBP1, DARS1, EIF4A2, MACIR, BBLN, SGK1, SAMD8, HAT1, TBC1D8, SNRNP200, DCUN1D1, ASAP1, NOTCH2, CCDC47, ERAP1, TP53INP1, ERLIN1, KCNJ2, OXR1, CCR2, GOLGA1, ELF1, TMEM62, RABEP1, NDEL1, NOLC1, SPARC, LARP7, SELENOM, ARFGEF2, HSPE1-MOB4, BMAL1, SEC24A, PRRG4, PGGT1B, RLF, CPNE3, SPART, KDM7A, PNPLA8, UBE2C, SEPTIN1, RICTOR, PIGS, XPO7, INPP4A, PLCB2, MAN2A2, MAN2A1, ATXN3, SPOPL, WDR26, CRISP3, ARPP19, RASSF7, GBP3, EMILIN2, UAP1, TPST1, CAST, TNKS2, STMN3, ZG16B, MMD, BPTF, CEACAM8, RBBP7, BUB1, ZBTB44, EPB41L3, SIGLEC1, ABHD17A, GGTLC2, NCOA3, SEPHS1, EIF2AK2, SLC35F5, TLK2, TET2, IFI44, STEAP4, CCR1, RFX5, RNF19A, ANP32E, HSP90B1, EPSTI1, RBM39, ATP13A3, CHSY1, MCM6, UBXN4, NUP58, CDK14, KPNB1, PDHX, RSU1, R3HDM2, RPE, MMP8, TOP2B, EDEM1, BZW1, WAPL, SERINC1, FCAR, TXNDC5, PIK3R4, PRP4K, FKBP8, PEX2, SAMD9, ABCA1, USP47, ARFGEF1, METTL26, VAV3, PTPN12, C11orf58, LIME1, SMARCE1, SNX2, PAG1, NOP53, ELOVL7, BTN3A3, PRR14L, KCTD20, BICRAL, PKN2, TAF2, SERPINB10, ACAP2, CD7, ATP2B4, COPS2, MIF, YTHDF3, PGLS, STK26, IFRD1, JAK2, NCOA2, NECAP1, HBP1, TANK, REL, DNAJB14, MARF1, AREL1, HEATR5B, PRRC2C, GFM2, CUL1, SON, STK39, TNPO1, MAP2K6, TROAP, LYSMD3, APOL6, PHACTR1, BKGD, ITCH, DENND4C, ANO6, STAT1, BRAT1, MFAP3, HPS3, CARD6, MED21, SEPTIN4, MTMR3, CDC40, FUOM, GTF2I, NEXN, YIPF5, CHD1, RNASE1, TRAM2, CREM, STAT2, BLTP3B, EIF2A, ANKRD34B, KIF5B, FIP1L1, JOSD2, WDR82, RIC1, NFKB1, SRSF2, PLSCR1, SCAND1, DNAJC14, ATP8A1, PCGF5, AKAP13, SUPT16H, EIF4G1, PTP4A1, HMG20A, NUP205, IQGAP1, IMPA1, SKIC3, CCNB1, KDM6A, MCM4, RNF169, AKAP10, QKI, RPS2, SACM1L, PSMA1, RESF1, SMG1, ATG4A, RSAD2, SCFD1, TCF12, MAL, STXBP5, WDR48, PPP1R15B, SMCR8, HMGB2, G3BP1, NEDD9, TES, RPL18A, ACLY, MAT2B, FASTKD5, H2BC8, FBXL13, AP5Z1, BTN2A2, ZMYM2, MTRF1, AVL9, TBC1D15, MPO, CERT1, MED13, STRN, FAM91A1, STK17B, TMEM184C, DDX3X, PRKCB, MTRR, SERPINB2, SENP6, PARP4, LMAN1, TYMP, TMUB1, CCDC88B, KLF3, EEF1D, PPP2CA, HAPLN3, PTPN22, AP5M1, UBLCP1, GOLGA8O, LYZ, IFI44L, GPD2, PIK3CG, CMTM6, USP8, CLEC12A, CDCA5, NCR1, F2RL1, SSBP2, RSF1, USO1, DPP8, PDE7A, TPP1, TMEM170B, PIAS1, REX1BD, SLC44A1, OTOF, RBM7, DDX18, FAM174C, CEP350, BTG1, MICB, RCHY1, CCPG1, CEBPG, NIN, TAF13, ZBTB1, XAF1, PPP4R1, G3BP2, DYNC1LI2, NIPBL, TCP11L2, SLC22A15, NADK2, GALM, TMED7, HSPA13, NUDT22, KAT6A, RECQL, LINS1, OR2B6, AGFG1, FOXN2, GGH, RBBP4, SETX, ADAR, LTB, NDUFS7, SEPTIN2, DCAF6, MTPN, HAPSTR1, CASC3, ALKBH7, TSLIG3A, PLCG2, USP25, DGLUCY, ANTXR2, TRAPPC5, NT5C2, CAPN7, H2BC9, RNASE2, CAPRIN1, HSDL1, HSPA4, WSB1, IRAK3, SLAMF7, ADGRE2, RNPEPL1, NPTN, TBC1D10C, APOBEC3B, KBTBD4, CBL, TPM4, USP10, PNN, EVI2B, NEK4, TMEM167A, SEC24D, DGKD, SIKE1, CDKN3, TNFAIP3, ARRDC3, APP, ARHGEF6, NTNG2, TFDP1, WASHC5, NEMF, CALU, HBA2, ACSL3, ZBTB38, NRAS, DYSF, H2BC11, TRIM5, ANKIB1, BOD1L1, LCP2, IBTK, KMT2C, F2R, H2BC4, BCL6, NBPF19, PRKCD, PRMT3, WNK1, TTC3, ASPH, OSGIN2, IL18R1, TRIM22, MTX1, NBPF26, CPEB4, RBM12B, DOCK2, SIGIRR, ERGIC2, EIF4G3, RANBP9, H2BC21, ANAPC7, HBA1, ZC3H11A, TRIM6, NCK1, PAICS, CCDC69, KDM1B, ATP5F1D, SLFN5, RBM17, PLEK, C12orf57, NAB1, MT-ATP8, CCNA2, ETFDH, TP53I13, GNAS, ADCY7, MRPL42, OXSR1, TMEM39A, SPTLC2, MAN1B1, ELP1, HSD17B7, GTF2H2C, PDXDC1, OSBPL8, ZEB2, AMN1, MPPE1, CDCA7L, RMI1, FAM8A1, TWF1, ATP2C1, ZFR, WDR47, DPYD, VRK2, EVI2A, SLC38A1, JMJD1C, FOSL2, PATL1, ZNF512, NEK7, ADAM9, UTRN, KLHL2, KLF10, RUBCN, SLC6A6, CD53, SEL1L, MKLN1, BPI, STX7, RAD21, POM121C, MKKS, ZFAND3, BRPF3, CSF2RA, IFIT1, DR1, RAB37, CPD, EAF1, ANKRD13A, ITK, TIA1, MAP3K1, CEP19, SDE2, UBXN7, CREB5, SYTL2, TIMD4, SEL1L3, TOP1, TMX4, TNFRSF10B, TRIM25, RCOR1, DOCK8, FUT8, SSBP3, KCNJ15, SMCHD1, KLRF1, NAIP, UHRF2, ADAM17, PPP2CB, UCHL5, LRRK2, AKAP9, LTF, TBC1D23, TTC17, DTX3L, MEF2A, RCBTB1, MSN, GZMM, TARS1, ATXN7, ITGB3, CR1, ATP11A, RPRD2, RRM1, MAPK14, CEMIP2, SLFN11, SIK3, RHOT1, PIKFYVE, FNDC3A, UPF1, STK4, TPR, TPX2, ERBIN, IFI27, E2F3, SEPTIN11, GPR141, KCMF1, CHEK1, C19orf33, DHRS9, EDEM3, NCOA4, NFKBIZ, SLCO4C1, S1PR4, GADD45GIP1, ACADM, ARPC5, DMTF1, RNF111, ACSL4, YWHAH, CHD2, ATF1, DAB2, MANSC1, IVNS1ABP, CRIP2, ORMDL1, FAM107B, PISD, KMT2E, STT3A, UBE2T, CDK17, MARCHF1, UFL1, DHX9, PROSER1, GALNT7, TNFSF8, F13A1, PYCARD, MED12, CLIC4, SAR1B, PTPRE, MBTPS1, MCTP1, STAT3, RSBN1L, RBM12, TNFRSF1B, DMXL2, TMOD3, PAPSS1, CAP1, ITGB1, CDK19, RASA2, DAZAP2, YWHAE, PCLAF, TNFRSF17, CNOT6, OGFRL1, TYMS, SLC25A46, EMB, PTAR1, DDX42, HYCC2, BMPR2, CDC45, TMEM123, UGCG, FAM13B, KLF7, NSL1, CEACAM6, TMEM154, VPS37A, JCHAIN, NEK9, CXCR2, CCNH, CCNG2, SIPA1L1, LILRA6, IFIT2, PLXNC1, NUP107, LIMS1, MAML2, GNPTAB, SOS1, MANEA, STARD4, RP2, MZB1, TIFA, PARP12, GPR171, AHCTF1, RPS6KC1, MAP2K1, APAF1, XBP1, ARID4A, HINT3, TCF20, SNX19, IGF2R, CSGALNACT2, SSR1, ABCE1, GART, ZNF106, TDRD9, AFF4, UBR5, MYSM1, GFM1, UFM1, HIF1A, SLC44A2, TAOK1, GNA13, DPP7, CREB1, PPP4R2, KANSL1, ANKS1B, TVP23B, TASOR, CYSLTR1, CDC42EP3, KMT2D, GSTP1, PPM1A, LIG4, MTF1, PLXDC2, DLGAP5, CDC6, MCRIP1, RFFL, TM7SF3, ARMC8, ARHGEF11, IRF3, FAS, IGLL5, CHD3, HBS1L, NUFIP2, RBMX, ACSL1, AAGAB, TCN1, LYPD2, SRP54, CEPT1, FGD4, RPLP1, CHORDC1, ARAP2, MUSTN1, USP15, ELF2, PTPN11, SMTNL1, SAMSN1, FCER2, FYTTD1, CYP4F3, RPH3A, RNF6, NCOA6, IDH1, ATP6V0A1, EIF4E3, SAP30, HSD17B4, OSTM1, SETD5, DCAF7, SUZ12, WLS, ATP2A2, BTBD10, ALOX12, LAX1, PARP11, MYO5A, ANKRD12, TBK1, ZCCHC2, BIRC6, NGLY1, TAP2, LTN1, GPR27, SBF2, FBXO11, PSTPIP2, SLTM, RETSAT, NECAB2

Column: mmc5.xlsx-GE_Non-COVID-ICU_vs_Non-COVID-n-Supplementary_table_5_Differentially_expressed_mRNs_in_Non-COVID-ICU_vs_Non-COVID-nonICU
Caption: Supplementary table 5
Genes (130): PLK3, RAB27A, CCDC107, ECHDC3, IGFBP4, RASGEF1A, NCR3, MAP2K6, ENO2, FLT3LG, ICAM2, METTL9, GADD45A, PGS1, TPM2, RNF146, OCIAD2, CD3E, SIGIRR, PPM1M, TMED8, LDHA, PFKFB2, CDC25B, IL32, IMPA2, RABGEF1, IDI1, FOXH1, GDPD5, PLEKHO1, IL10, SAMSN1, HK3, ASPH, IDO1, GCFC2, PML, PLBD1, PGK1, MEF2A, CD163, ATP11B, TDRD9, SNX3, MPP1, VNN1, HAPLN3, ERLIN1, CCL3, SLC36A1, ADAM9, TPK1, IFNGR1, VAPA, CBR3, ZAP70, CSGALNACT2, PDSS1, TPPP3, RGS18, GRB10, GALNT2, CD3D, FKBP5, SH3GLB1, PGD, ASAH1, ETS2, CAB39, IGFBP7, SELENOM, MAPK11, CRIP1, HMGB2, GYG1, LAT, KCNMA1, UBE2H, PFKFB3, IL4, LYPD2, CCL4L2, ZNF32, SDHAF3, SLA, HSD17B8, AGFG1, RASGRP4, LTB, MCEMP1, ATP6V1C1, PLD4, CD6, APOL3, ST6GALNAC3, PLAAT4, ADIPOR1, UGCG, CRIP2, TREX1, NAA80, SERPINB1, TPST1, IL1R2, XCL2, GATA3, KCNE1, CCDC167, ZG16B, TBC1D8, BCAS4, PPP1R3D, ITGB7, HPGD, BGLAP, IRAK3, GSDMB, PPP1CB, FBXW2, CSF2RA, HSPE1-MOB4, CEACAM4, CD55, CYB561, POR, LTK, MAL, ACVR1B, ZDHHC20

Column: mmc1.xlsx-Clustering-MarkerGenes_correlat-Unnamed_1
Caption: Supplementary table 1_V2
Genes (238): FASLG, IGFBP6, TKT, TAF3, POR, PPM1J, TGIF2, ACSL5, IL1R2, ZNF346, SYT17, RASGEF1A, FYN, SAP30, TRIM44, SMAD3, POLR3A, TMEM120A, AMPH, OXLD1, ILRUN, GPR162, CRTAM, TBC1D10C, GBGT1, UBE2C, TGFBR3, METTL26, RPL13, AP5Z1, C19orf38, DHRS13, RPL18A, SLC15A3, OLAH, CYSLTR1, AIF1, PGAP6, UCP3, POGLUT3, PECR, KARS1, GALNT11, FKBP5, NSMCE1, NCALD, FNDC10, CEBPA, SMAP2, GLDN, MAN2A2, ZG16B, CLEC4E, HSBP1, UBFD1, IL1R1, IMPA2, GZMA, TDRKH, SEPTIN8, PLD4, METRNL, PSMG4, FCER2, CIC, UGCG, C1orf21, TPST1, CX3CR1, CD300LB, SLC8B1, SAMHD1, PTBP2, APRT, NCKAP5L, ABHD5, KLF5, TSC22D3, M6PR, CSGALNACT1, TSPAN2, MACIR, RFX5, ARL4A, CFP, DHRSX, NOSIP, TMUB1, ZYX, SRGN, FAR2, LPXN, FTL, TXLNA, CAMKK2, NOP53, IL18BP, FXYD5, C1orf174, TWF2, MARCHF1, SCT, TMX2, IRS2, FLOT2, IL4, AGMO, CCDC88B, LILRB3, HMGB2, FAM3D, MYBL1, SYTL2, LILRA4, C2CD2, CATIP, TNIP3, PNPLA2, LSP1, QTGAL, ACTG1, GRK6, RPLP2, TSPO, CD3G, CACNA2D2, FES, RSPH14, PKP2, BEND7, MINDY4B, TP53I11, ARMC12, EEF1D, AKT1S1, RPS2, JPT1, TPRN, IKZF3, KBTBD6, EFHD2, COTL1, SLC43A2, SLC66A2, TXN, LYPD2, ENHO, PLEKHO1, SELENOM, CHPT1, BTN3A3, ECHDC2, TMED8, RNF175, RPL27A, NOXA1, CCR5, ERLIN1, MLLT1, AGAP3, ITPRIPL1, TBC1D10B, ANO10, UBE2Z, HSPA1A, PYCARD, TRAF3IP3, KIF21A, LTB, RGS14, NFATC2, BUB3, SDHAF3, ZDHHC1, TMEM41A, SFTPD, ENO1, APH1B, CFAP119, NPEPL1, TPPP3, B3GNT8, DBNL, JDP2, KLF16, ARMC5, ZNF703, ZNF195, PRR5L, DAAM2, TNFRSF4, ARG1, SLC16A3, IRAK3, FUT7, TMIGD3, ZBTB16, UBTD1, APOBEC3C, LHX4, MBOAT7, CSGALNACT2, GRB10, GPR132, CD24, MOSPD3, SSBP3, SOCS5, BATF3, BCKDHA, SURF2, IRF2BPL, SIPA1, FUOM, RPL11, FOXH1, TOLLIP, RAB13, TTC9, TRIM68, ASPH, UBE2V1, C9orf85, ALDOA, PXYLP1, SLC20A1, GNB2, EDC4, APOBEC3G, TNNI2, SAMD3, ZNF766, HAPLN3, HSPA1B, IMPDH1, PYHIN1, TNNC1, TEX2

Column: mmc3.xlsx-GE_COVID-ICU_vs_Non-COVID-ICU-f-Supplementary_table_3_Differentially_expressed_mRNAs_in_COVID-ICU_vs_Non-COVID-ICU
Caption: Supplementary table 3
Genes (160): CDC20, TROAP, PPDPF, GGH, SAP30, GIMAP1-GIMAP5, DERL3, TTC9, APOBEC3B, PRC1, UBE2T, LY6E, TNFRSF17, PTTG1, IFIT5, TOP2A, CDCA7L, GBGT1, ZGPAT, BLVRB, CLEC10A, FKBP11, CDC6, STMN1, MMP8, SIGIRR, FUT7, NUSAP1, MCRIP1, IFI44L, BCL2L15, IFIT1, OAS2, BIRC5, CCNA2, RNASE3, H4C8, TSPO, GPRC5D, ATP5F1D, IGLL5, UBE2C, CHLSN, CD274, RPS28, NAPRT, EPSTI1, PRRG4, TXNDC5, MS4A3, MCM4, DLGAP5, ITGB3, IFI27L1, PGLS, LMAN1, CD24, RNPEPL1, APOL6, TYMP, H2BC17, PYCARD, FGF23, IFIT3, OLFM4, ABHD17A, ELOB, DEFA4, ASGR2, JCHAIN, B3GNT8, CCNA1, SLC2A5, CCNB2, CCNB1, RPL8, CDC45, DPP7, DEFA3, BUB1, FRMD3, EIF3G, OLR1, CSGALNACT1, CENPN, CFP, CD38, SMTNL1, MOSPD3, ASGR1, OAS1, ZCCHC2, POU2AF1, RSAD2, GALM, TK1, TARM1, RNASE1, BTN3A1, MPO, MARCO, IFI27, CDK1, ITM2C, H2BC11, TNFRSF13B, CSF1R, TCN1, RPH3A, CDC42EP2, METRNL, STAT1, TGFBI, GBP1, OAS3, HERC5, CD7, TRAPPC5, CYP4F3, TNFRSF8, CDCA5, NDUFS7, BPI, PCLAF, GBP4, MYBL2, RRM2, CEACAM6, HMOX1, APRT, DEFA1, RAD51, SPC25, IFI44, CEACAM8, HBA1, LTF, TENT5C, CHEK1, RGCC, CDKN3, SPARC, E2F1, TYMS, HBA2, PTX3, MX1, MME, NDUFB7, MACIR, S1PR4, ORAI1, ZWINT, DEFA1B, NUDT22, IFI6, SIVA1, OASL, MIF, MZB1

Column: mmc7.xls-Sheet0-Supplementary_table_7_Upstream_Regulators_analysis
Caption: Supplementary table 7
Genes (112): COL18A1, ERBB2, RC3H1, CCL5, FOXO3, RELA, BTK, TLR3, HSP90AA1, MAPK1, IL2, ATF6, ERBB3, EIF4G1, MNT, AREG, TCF7L2, NELFE, IL1B, UCHL5, DICER1, NGLY1, IFNB1, IRF3, RB1, SIN3A, FOXO1, IRF1, CEBPA, MASTL, IL10, IFIH1, TCF4, TP73, TGM2, TLR9, MAX, WWTR1, NELFCD, TP63, MYC, IFNG, TAL1, IKZF1, RBL2, SLC29A1, HELLS, YAP1, CD24, RABL6, IFNL1, SYVN1, MITF, GNA12, IFNL4, NUPR1, UXT, CD40LG, TRPS1, KDM5B, IL27, STAT3, TICAM1, PAF1, A2M, EIF2AK2, IL31, NELFA, PRL, IKZF3, LIN9, GAPDH, SOCS1, TGFB1, STAT1, IFNA2, IRF9, CSF2, NSUN6, CST5, TAB1, SMARCA4, E2F6, E2F1, ADORA3, TNF, ZBED6, IL1RN, VCP, PDLIM2, CDKN1A, EBI3, FOXM1, CCND1, CTLA4, NPC2, IL21, SPI1, LGALS8, BRD4, PDCD1, E2F3, CCAR2, TLR7, MYBL2, SAFB, PPP2R5C, CGAS, TP53, ERG, XBP1, PGR
